Paper: PMC11928865 (part 2 of 3)
Source: Rummagene, which extracts columns of genes from supplementary tables. Genes are given as human symbols even where the study used another organism, and not in the table's order.

Column: mmc5.xlsx-RTA-Unnamed_14
Genes (1845): AAAS ABCB4 ABCD2 ABHD16A ABHD17A ABLIM1 ABR ABT1 ACADM ACBD4 ACBD5 ACO2 ACOT7 ACOT9 ACOX3 ACP6 ACSL1 ACTB ACTR2 ACTR3 ACTR6 ACY1 ADA2 ADAMTS10 ADAMTS3 ADAP1 ADAT2 ADCY3 ADGRG1 ADGRG5 ADHFE1 ADK ADNP AEN AFF1 AFG1L AFMID AGA AGAP3 AGBL3 AGPAT4 AGPAT5 AHCY AHCYL1 AIG1 AIM2 AJM1 AK2 AKAP13 AKIRIN2 AKR1A1 AKR1B15 ALDH3A2 ALG10 ALG10B ALG1L2 ALG3 ALKBH2 AMN1 AMPD1 ANAPC1 ANAPC10 ANAPC15 ANAPC5 ANGEL2 ANKRD18B ANKRD34A ANKRD40 ANKRD44 ANKRD46 ANP32E ANXA2 ANXA2R ANXA6 AP1AR AP1G1 AP3B1 AP3M2 AP3S2 AP4B1 APBA2 API5 APOBEC3B APOBEC3D APOBEC3H APOL6 APOLD1 AQR ARAP1 ARHGAP18 ARHGAP21 ARHGAP25 ARHGAP30 ARHGDIB ARHGEF1 ARHGEF18 ARHGEF2 ARID1A ARID1B ARID2 ARID3B ARIH1 ARL1 ARL6IP5 ARL6IP6 ARMC5 ARPC3 ARRDC3 ASB16 ASB8 ASH2L ASPM ASXL1 ATAD2 ATAD2B ATAD5 ATG101 ATG5 ATN1 ATOSA ATP10D ATP13A1 ATP5MC2 ATP6V1F ATP6V1G1 ATP8B2 ATR ATXN1L AURKAIP1 AURKB AUTS2 AXDND1 B3GNT8 B4GALNT3 B4GALT6 B9D1 BACH2 BARD1 BATF BAZ2A BCHE BCKDHA BCL2L13 BCL3 BCL9 BCOR BECN1 BFSP2 BHLHE40 BIRC3 BLOC1S6 BLZF1 BMF BMS1 BOD1 BOLA1 BORCS5 BORCS7 BORCS8-MEF2B BRCA2 BRDT BRF2 BRIX1 BRK1 BST2 BTF3 BTRC BUB1 BUB1B BUD13 BUD31 BZW2 C11orf58 C12orf43 C12orf57 C12orf60 C12orf76 C15orf40 C17orf100 C17orf75 C19orf53 C1orf74 C2CD3 C2orf15 C4orf36 C4orf46 C6orf62 C8orf33 C9orf43 CA11 CAAP1 CAB39L CACNB2 CACUL1 CALCOCO1 CALCOCO2 CALCRL CALR3 CAP1 CAPS2 CARD16 CASP7 CASP8 CASQ1 CAV1 CBLL1 CBX3 CCAR2 CCDC102B CCDC126 CCDC134 CCDC174 CCDC47 CCDC59 CCL3 CCNC CCNE2 CCNG1 CCNH CCNI CCNT1 CCR2 CCR5 CCR7 CCT2 CD164 CD200R1 CD48 CD55 CD86 CDC14A CDC16 CDC73 CDCA2 CDH1 CDK1 CDK4 CDK6 CDKL2 CDKN1B CDKN2B CELF1 CENPE CENPH CENPN CENPT CENPU CEP128 CEP152 CEP44 CEP85L CFAP206 CFAP418 CFH CFHR3 CFLAR CGAS CHCHD2 CHCT1 CHD3 CHD9 CHEK2 CHERP CHN2 CHRAC1 CHRNA5 CHRNB4 CHTOP CIAO2A CIMAP1B CIP2A CIRBP CITED2 CKB CKS1B CLCN3 CLDN12 CLEC2B CLEC2D CLHC1 CLIP1 CLK4 CLNS1A CLPB CLPTM1L CLTC CMC1 CMC2 CNBD2 CNIH3 CNOT10 CNOT12 CNOT9 CNPY3 CNST CNTRL COA1 COG4 COL9A3 COMMD2 COPA COPS4 COPS5 COPS7A COPS7B COQ8B CORO6 COX6A1 COX6C COX7A2 CPEB1 CPEB4 CPNE8 CRADD CREBL2 CRIPT CRTC3 CSK CSNK1A1 CSNK1G2 CSTF2T CTDNEP1 CTNNA3 CTPS2 CUEDC1 CUEDC2 CUL7 CUX1 CWC27 CXCR4 CYB5B CYCS CYP20A1 CYP26A1 CYP2R1 CYP51A1 CYREN CYRIB CYTH1 DACH1 DAPP1 DARS2 DAZAP1 DBR1 DBT DCAF13 DCAF17 DCAF7 DCAF8 DCLK1 DCLRE1A DCLRE1C DCP1A DCTD DDA1 DDN DDR2 DDX18 DDX19B DDX23 DDX42 DDX47 DDX5 DDX55 DDX59 DEAF1 DECR1 DEF6 DENND10 DENND1C DENND2D DENND3 DEPP1 DEPTOR DFFA DGKD DGKE DGKH DGUOK DHDDS DHFR2 DHPS DHRS3 DHX40 DHX8 DIS3L2 DLAT DLL4 DMAC2 DMTF1 DNA2 DNAAF10 DNAJC2 DNAJC5B DNAJC7 DNAJC9 DOCK10 DOHH DPH1 DPH3 DPP8 DPY19L4 DRC8 DRG2 DSC3 DSG3 DST DSTYK DTX1 DUS3L DUSP11 DUSP12 DUSP16 DXO DYNC1I2 DYNC2I1 DYRK1A DZIP3 E2F1 E2F2 E4F1 EAF2 EBAG9 ECE1 ECHDC1 ECSIT EDNRB EEF1A1 EEF1AKMT3 EEF1D EFHC1 EFNA1 EHF EIF1AD EIF2AK2 EIF2B1 EIF2B3 EIF2B5 EIF2D EIF3D EIF3E EIF3F EIF3G EIF3H EIF4A2 EIF4B EIF4E EIF4EBP1 ELF1 ELK3 ELK4 ELOVL6 EMC1 EMC2 EMG1 EML2 EML6 EMP3 EMSY ENG ENPP2 ENPP3 ENY2 EPB41L3 EPB42 EPDR1 EPHA3 EPOR EPS15L1 EPS8L1 EPSTI1 ERAP1 ERBB3 ERCC1 ERCC5 ERICH3 ERLIN2 ERP29 ESRP1 ESRP2 ESYT1 ETFRF1 EVI5 EVL EXOC3L1 EXOC7 EXOSC4 EXOSC9 EYA1 F11R FAM107B FAM111B FAM114A2 FAM117A FAM161B FAM184A FAM193A FAM216A FAM221A FAM227B FAM228B FAM241A FAM32A FAM53B FAM76B FANCA FASTKD4 FBF1 FBH1 FBXL12 FBXL13 FBXL19 FBXO22 FBXO28 FCER2 FCHO1 FCSK FHL2 FIRRM FIS1 FKBP3 FKTN FLI1 FLT3LG FMO1 FMO4 FMO5 FOS FOXN2 FOXP1 FOXP2 FRMD4A FRMD4B FRRS1 FRY FSIP1 FSTL5 FUBP1 FUS FYN FYRD1 G3BP2 GABPB2 GAL3ST4 GALM GALNT10 GALNT3 GALNT5 GAPDH GARIN5A GART GATA3 GBA1 GBF1 GCA GCC1 GCNT2 GDF15 GEN1 GGA1 GGT1 GGT6 GINM1 GINS3 GLB1L3 GLDC GLIPR1 GLYCTK GMFB GMNN GNAI2 GNAS GNB2 GNPNAT1 GOLIM4 GOLM2 GOLPH3L GORAB GORASP2 GOSR2 GPANK1 GPATCH4 GPBAR1 GPBP1 GPN1 GPNMB GPR137 GPRC5A GRAMD1C GREM2 GRIA2 GRIP1 GRK2 GSDMD GSTK1 GSTO2 GTF2B GTF2E2 GTF2F1 GTF2H4 GTF2I GTF3C3 GTF3C5 GTPBP1 GTPBP3 GTPBP8 GUCY1A1 GUCY1B1 H1-2 H1-4 H2AC11 H2AC20 H2AC21 H2AC4 H2BC11 H2BC21 H2BC5 H3C1 H3C10 H3C11 H3C2 H3C3 H3C4 H4C1 H4C11 H4C12 H4C16 H4C2 H4C3 H4C4 H4C8 H4C9 HACE1 HADHA HARS2 HAX1 HBD HBP1 HBS1L HCLS1 HDAC7 HDAC9 HDX HEATR6 HECTD1 HELB HELLS HELQ HEMK1 HES1 HEXA HEXIM1 HEXIM2 HEY1 HEY2 HHLA2 HIBCH HID1 HIF1AN HIF3A HINT1 HINT3 HIVEP1 HIVEP2 HJV HLA-DMA HMBS HMGN4 HMMR HNRNPA0 HNRNPA1 HNRNPA1L2 HNRNPH3 HNRNPK HNRNPLL HNRNPUL1 HOOK2 HOXB9 HSD11B1 HSD17B12 HSF2 HSH2D HSP90AB1 HSPA1B HSPA4 HSPA5 HSPA8 HSPB1 HSPBP1 HSPD1 HSPH1 HTRA2 HUS1 HUWE1 IARS1 ICAM1 ICAM2 ICAM5 ID2 IDH1 IER3 IFI16 IFI30 IFI6 IFRD1 IFT43 IFT56 IFT57 IGF2BP3 IGFLR1 IKBKB IKZF2 IKZF3 IL10 IL11RA IL15RA IL16 IL1RAP IL23A IL2RB IL4 IL6R ILF2 ILF3 IMPA1 ING3 INPP5D INTS10 INTS12 INTS13 INTS2 INTS4 INTS5 INTS8 INTS9 INTU IQCE IQCH IQGAP2 IQSEC1 IRAG2 IRAK4 IRF2 IRF4 ISCU ISG20 ISY1-RAB43 ITGAL ITGB3BP ITGB8 ITPK1 IVNS1ABP JADE2 JAG1 JAGN1 JAKMIP2 JMJD1C JOSD1 JUNB KANSL1 KANSL2 KAT6A KATNB1 KBTBD2 KBTBD3 KCNA2 KCNAB1 KCNAB2 KCNIP2 KCTD14 KDM2A KDM2B KDM5C KIAA0232 KIAA0930 KIF11 KIF14 KIF20A KIF20B KIF27 KIF2C KIFAP3 KIFC3 KIN KLC2 KLF12 KLF13 KLHDC10 KLHDC3 KLHDC4 KLHDC9 KLHL20 KMT2A KMT2D KMT5A KRABD2 KRR1 KSR1 LACTB LAMA2 LAMB3 LAMTOR2 LANCL1 LARS1 LAS1L LAT2 LAX1 LBHD1 LDAH LDHA LDLR LDLRAD4 LDLRAP1 LGALS1 LGMN LIMA1 LIMS1 LIN28B LIN52 LMAN2 LMBRD1 LMBRD2 LMO3 LPCAT4 LRIF1 LRP1 LRP3 LRR1 LRRC23 LRRC34 LRRC43 LRRD1 LSG1 LSM1 LSM5 LTA4H LTBP3 LTN1 LUC7L2 LURAP1L LY9 LYPLA2 LYRM7 LYSMD1 LZTFL1 M6PR MACF1 MAD2L1BP MAGOHB MALSU1 MAML2 MAN2C1 MAP1LC3B2 MAP3K13 MAP3K20 MAP3K5 MAP3K7 MAPK10 MAPK13 MAPK6 MARF1 MAT2B MBD4 MBNL1 MBP MCCC1 MCEE MCPH1 MCRS1 MDGA1 MDH1 MDH2 MDM2 MDM4 MDN1 MED18 MED20 MED26 MEF2C MEF2D MEIG1 MEIS1 MEIS2 METTL13 METTL15 METTL23 METTL2A MEX3C MFNG MFSD8 MGA MGAT1 MGAT5 MGP MIER1 MINDY1 MIP MIS18BP1 MITD1 MKRN3 MLEC MMS19 MMUT MNAT1 MND1 MNT MOB1A MOB3A MOB4 MORF4L1 MPC2 MR1 MRPL1 MRPL13 MRPL16 MRPL2 MRPL21 MRPL24 MRPL34 MRPL39 MRPL42 MRPL44 MRPL48 MRPL51 MRPL58 MRPS11 MRPS14 MRPS17 MRPS23 MRPS24 MRPS28 MRPS31 MRPS7 MRTFA MSL2 MSTO1 MT2A MTCH1 MTERF4 MTF2 MTHFD1 MTHFD2 MTIF2 MTIF3 MTMR4 MTMR6 MTNAP1 MTOR MTR MTRF1L MTUS1 MUC1 MUS81 MVB12A MX2 MXI1 MYBPC1 MYC MYG1 MYH9 MYL12A MYL6B MYO19 MYO5B MYO9A MYO9B NACA NADK NAGA NANOS3 NBN NBR1 NCAPD3 NCF2 NCOA1 NCOA2 NCOA7 NDRG1 NDUFAF1 NDUFAF4 NDUFB3 NDUFB6 NDUFC1 NDUFC2-KCTD14 NDUFS2 NDUFS7 NDUFV2 NECAP2 NEK8 NEMP1 NEO1 NET1 NEUROD4 NFE2L1 NFIA NFIB NFIX NFKB1 NFKB2 NFKBIZ NFXL1 NGRN NHP2 NIBAN1 NIP7 NIPBL NKAP NKIRAS1 NLGN1 NLRC5 NLRP1 NME1 NME9 NMNAT1 NOL11 NOL8 NOLC1 NOP16 NOS3 NOSIP NOTCH2 NOTCH4 NPAS4 NPHP1 NPRL2 NPTX2 NR1H2 NR1H3 NR2F1 NR3C1 NR4A1 NR4A2 NRDC NREP NRTN NSA2 NSUN5 NSUN6 NTAQ1 NTRK1 NUB1 NUCKS1 NUDCD3 NUDT17 NUDT5 NUDT9 NUFIP1 NUFIP2 NUP205 NUP37 NUP42 NUTF2 NVL NXT1 OAS2 OBSCN OCIAD1 ODAD1 ODF2L ODR4 OGA OGT OMA1 OPA1 OPA3 ORC1 ORC3 ORC4 ORMDL3 OTUB1 OTUD5 OXR1 P2RX1 P2RX7 P4HB PABPC4L PACSIN3 PAF1 PAFAH2 PALB2 PALM2AKAP2 PAM PANK4 PARN PARP1 PARP11 PARPBP PATL2 PBX1 PBXIP1 PCBP2 PCF11 PCM1 PCNA PCOLCE2 PCTP PCYT1A PDE12 PDE4D PDZK1 PDZRN4 PEBP1 PECAM1 PECR PEMT PES1 PEX12 PEX2 PEX3 PEX39 PEX5 PFAS PFDN1 PFKM PGBD4 PGK1 PHACTR4 PHC3 PHF14 PHF19 PHF21A PHIP PHLDA1 PIAS1 PIGM PIGO PIGV PIH1D2 PIK3C2A PIK3C3 PIK3R1 PIP4P2 PKM PKN1 PLAAT2 PLAT PLB1 PLCG2 PLCXD2 PLEC PLEKHA2 PLEKHA7 PLEKHH3 PLEKHM1 PLEKHM3 PLEKHO2 PLK1 PLK4 PML PMM1 PMVK PNPLA6 PNPLA8 PNPT1 PNRC2 POC1A POC5 POGZ POLI POLR1B POLR1F POLR2A POLR2E POLR2K POLR3B POLR3E POLR3G POM121C POMP PPA2 PPCDC PPFIBP1 PPHLN1 PPID PPIG PPIL3 PPIP5K2 PPOX PPP1R10 PPP1R11 PPP1R12A PPP1R12B PPP1R18 PPP1R35 PPP2R5C PPP4R3B PRCC PRCP PRDM1 PRKAB2 PRKCA PRKCSH PRKD3 PRKG1 PRKRIP1 PRPF3 PRPF31 PRPSAP1 PRRC2A PSEN2 PSMA1 PSMA4 PSMB1 PSMB2 PSMB7 PSMB8 PSMB9 PSMC3 PSMC3IP PSMD12 PSMD6 PSMD8 PSMD9 PSME3 PSME4 PSPH PSTPIP1 PTCH1 PTEN PTER PTGES3 PTK2B PTK6 PTMA PTP4A2 PTPN4 PTPN6 PTPRF PTPRG PTPRM PTRH2 PUM1 PUM3 PURB PUS10 PWP1 PYURF QPCTL QPRT RAB10 RAB11A RAB18 RAB1A RAB1B RAB20 RAB30 RAB38 RAB43 RAB5IF RAD51AP1 RAD52 RAD54L RAD9B RAF1 RAG1 RANBP10 RANBP2 RANBP6 RAP2A RAPGEF1 RAPGEF3 RARB RASGRP3 RASSF5 RBBP5 RBL1 RBL2 RBM12B RBM15 RBM25 RBM28 RBM39 RBM6 RBPJ RBSN RCC1 RCOR3 RDH13 REEP4 RELB RETSAT REXO4 RFC4 RFESD RFFL RFX3 RFX7 RGS10 RGS14 RGS20 RGS3 RGS7 RHBDD1 RHOF RHOH RILPL2 RING1 RINT1 RIOK2 RMDN1 RMDN3 RMI1 RMND1 RMP64 RNASEL RNASET2 RNF125 RNF126 RNF14 RNF144B RNF145 RNF168 RNF34 ROBO1 RPA3 RPGRIP1L RPL10A RPL11 RPL13A RPL18A RPL22 RPL27 RPL29 RPL3 RPL36 RPL37 RPL7L1 RPRD2 RPS11 RPS12 RPS14 RPS16 RPS25 RPS26 RPS27 RPS3 RPS3A RPS6 RPTOR RPUSD3 RRAS RRM2B RRP12 RRP15 RSF1 RSL24D1 RSRP1 RTN4 RTN4IP1 RTP4 RUNX3 RUVBL1 RXRB S100A11 S100A2 S100A4 S100A6 S100PBP SAE1 SAMD13 SAMD3 SAMD9 SAMSN1 SAP30BP SAR1B SAXO3 SAXO6 SBNO2 SBSPON SCAF11 SCAMP3 SCAMP4 SCAND3 SCAP SCIN SCN9A SCUBE1 SDC1 SDCBP2 SDE2 SDHAF3 SDHAF4 SDHB SEC11A SEC22B SEC23B SEC63 SECISBP2L SEL1L SELENOH SELENOT SELPLG SEMA3A SEMA4B SENP1 SERBP1 SERTAD2 SERTAD3 SETDB1 SF3A3 SF3B3 SF3B5 SFI1 SGMS2 SGO2 SGPL1 SH2B1 SH2D3A SHANK2 SHC1 SHC4 SHISA5 SHPRH SIRAL1 SKA2 SKAP2 SKIC2 SLA SLAMF7 SLC15A4 SLC16A7 SLC1A3 SLC1A4 SLC1A5 SLC20A2 SLC25A14 SLC25A17 SLC25A19 SLC25A23 SLC25A26 SLC25A44 SLC25A45 SLC25A46 SLC25A53 SLC27A5 SLC30A6 SLC33A1 SLC33A2 SLC35D1 SLC35E3 SLC35F2 SLC35F4 SLC38A1 SLC38A10 SLC39A1 SLC44A3 SLC4A1AP SLC4A2 SLC4A5 SLC50A1 SLC6A6 SLC9A5 SLC9A9 SLC9B1 SLCO5A1 SLFN11 SLPI SMAD3 SMARCA2 SMARCD2 SMARCE1 SMCR8 SMG6 SMG7 SMG8 SMIM30 SMYD3 SNRNP35 SNRNP70 SNRPB SNRPB2 SNRPD1 SNRPE SNTA1 SNX14 SNX3 SORBS1 SOS1 SOX5 SP100 SPA17 SPAG17 SPAG8 SPATA9 SPECC1 SPESP1 SPHK1 SPHK2 SPIDR SPINK5 SPN SPOP SPRED1 SPRED2 SPRYD3 SPRYD4 SPTLC1 SPTY2D1 SQOR SRBD1 SRFBP1 SRGN SRP19 SRP9 SRSF1 SRSF7 SS18 SSBP2 ST18 ST3GAL1 ST3GAL6 ST7L ST8SIA4 STAM2 STARD3NL STARD4 STAT1 STAT2 STAT3 STAT6 STIM1 STK26 STK38 STK40 STOML2 STPG4 STRA6 STRADA STX11 STX6 STXBP2 STXBP3 STXBP4 SUB1 SUFU SUGT1 SULF1 SULT1A1 SUN1 SUPV3L1 SYNCRIP SYNE1 SYTL3 SZRD1 TAB3 TACC3 TADA1 TAF1 TAF13 TAF1L TAF6 TAF6L TAGLN2 TANK TARS2 TASP1 TATDN3 TBC1D1 TBC1D19 TBC1D22A TBCC TBCD TBP TBPL1 TCF3 TCP11L2 TCTN3 TEFM TEN1 TENT2 TENT5C TES TFAM TFB1M TFCP2 TFG TFRC TG TGFB3 TGM5 TGOLN2 THADA THAP2 THAP5 THAP8 THEM4 THG1L THOC1 THOC5 THRAP3 THUMPD1 THUMPD3 TIAL1 TIFA TIGD4 TIMM10 TIMM22 TIMM9 TIPRL TLCD1 TLN1 TM9SF2 TMA16 TMBIM1 TMBIM4 TMBIM6 TMEM101 TMEM143 TMEM14C TMEM154 TMEM156 TMEM168 TMEM222 TMEM243 TMEM247 TMEM39A TMEM39B TMEM63C TMEM64 TMEM68 TMEM79 TMPRSS3 TMT1A TMUB2 TNC TNFAIP8 TNFRSF10B TNFRSF17 TNFSF14 TNIP2 TNNT1 TNPO3 TNRC6B TOB2 TOE1 TOMM20 TOMM5 TOMM7 TOR1AIP1 TOX4 TP53INP2 TPD52 TPGS1 TPM3 TPM4 TRA2A TRA2B TRAF3IP2 TRAF3IP3 TRAF5 TRAPPC13 TRAPPC3 TRAPPC3L TRAPPC8 TRAPPC9 TRDMT1 TREX1 TRIB1 TRIB3 TRIM38 TRIM5 TRIM55 TRIM9 TRIP12 TRIP4 TRIQK TRMO TRMT10A TRMT11 TRMT13 TRPC3 TRPM4 TRPV2 TSACC TSC1 TSC22D4 TSG101 TSLIG3B TSSC4 TTC14 TTC17 TTC33 TUBB TUFT1 TVP23B TXLNB TXNDC17 TXNDC9 TXNIP TXNRD1 TYW5 TZMP1 UBA5 UBALD2 UBAP2 UBB UBE3B UBQLN2 UBR7 UCHL5 UCK2 UEVLD UFC1 UFSP2 UGDH UGP2 UMODL1 UPF2 UQCC6 UQCRC2 USE1 USO1 USP1 USP2 USP22 USP30 USP37 USP5 USP7 USPL1 UST UTP3 UTRN UTS2R VAC14 VAMP1 VAPA VGLL4 VHL VIM VIT VMP1 VOPP1 VPS13D VPS25 VPS26C VPS37B VPS45 VPS51 VPS53 VPS72 VRK2 VWDE WBP2NL WBP4 WDR31 WDR33 WDR36 WDR4 WDR73 WDR74 WDR75 WDR89 WRAP53 XPNPEP1 XPO1 YARS1 YARS2 YJU2 YME1L1 YWHAG YWHAZ YY1AP1 ZBP1 ZBTB16 ZBTB18 ZBTB26 ZBTB37 ZBTB38 ZBTB40 ZBTB45 ZC3H12D ZC3H4 ZC3H6 ZC3H7A ZC3H8 ZC3HAV1 ZC3HC1 ZCCHC8 ZDBF2 ZDHHC4 ZDHHC5 ZEB2 ZFAND1 ZFAT ZFC3H1 ZFP36L1 ZFYVE1 ZHX1 ZHX2 ZKSCAN4 ZKSCAN5 ZMAT3 ZMPSTE24 ZMYM2 ZMYND8 ZNF101 ZNF155 ZNF189 ZNF234 ZNF250 ZNF26 ZNF263 ZNF268 ZNF280D ZNF292 ZNF3 ZNF324B ZNF33A ZNF384 ZNF394 ZNF398 ZNF410 ZNF45 ZNF451 ZNF461 ZNF473 ZNF512 ZNF518A ZNF530 ZNF543 ZNF548 ZNF562 ZNF566 ZNF567 ZNF569 ZNF573 ZNF589 ZNF608 ZNF675 ZNF678 ZNF687 ZNF736 ZNF749 ZNF763 ZNF780A ZNF790 ZNF821 ZNF827 ZNF875 ZNRF3 ZPBP2 ZSCAN10 ZSCAN32 ZWILCH

Column: mmc5.xlsx-HBZ-Unnamed_14
Genes (314): AACS ACOXL ACTL10 ADAMTS6 ADAP1 ADD1 AGPAT2 AHCYL2 AHNAK AIM2 AKAP11 AKAP13 AKAP7 ALCAM AMT ANAPC7 AP1M1 AP1S2 APLF AQP3 ARAP2 ARHGAP24 ARID3B ARID5B ARPP19 ARSB ATAD2B ATP23 ATP2B1 ATP2C1 B4GALT7 BCL2L1 BCL3 BIN1 BMAL1 BPHL BRD10 BSCL2 C2orf92 C4BPB CADM1 CALM2 CCL3 CCL5 CCM2 CCR5 CCR7 CD109 CD46 CDON CDYL CEP83 CHN1 CLEC2D CLIP1 COA1 COL4A1 CST7 CTNNBIP1 CUEDC1 CYB5D2 CYP2R1 CYREN DAAM1 DAD1 DCAF8 DCTN4 DDB2 DDX1 DDX10 DEF6 DNAJC18 DOCK10 DPEP1 DSTN DYM DZIP1L EFNA5 ELK3 EML2 EMP1 ENTR1 EOGT EVA1C EVI2B EYS FAM107B FAM234A FARSA FAS FCSK FKBP1A FOXP1 FRMD8 FZR1 GABARAPL1 GALNT5 GANC GBA1 GC GCNT1 GDE1 GFPT2 GIN1 GIT1 GJA3 GNG4 GOLGA4 GOLGA7 GPR107 GPR146 GPR171 GREB1 GSG1 GTF2E2 GYG1 H3C11 H4C5 HDAC8 HECTD1 HECW2 HELQ HIVEP1 HIVEP3 HMGB1 HOOK2 IBTK IKZF1 IKZF2 IL1R2 IL23R IL2RA INSIG1 INTU IPCEF1 IQCF1 ISY1 ITFG1 ITPR1 JMJD1C KCNK9 KCNN3 KIAA0586 KRTAP21-3 KXD1 LAMA2 LIMA1 LRRFIP2 LSM14A LZTFL1 MAD1L1 MAP1LC3B2 MAP1S MAP2K3 MAP3K4 MAPK6 MBD5 MBP MCFD2 MCPH1 MDM2 MED15 MFSD11 MIA2 MIDN MPO MPP7 MPRIP MRPL30 MTMR14 MTX3 MUC16 MYC MYLK MYO16 MYOF NBAS NCAM1 NCEH1 NEB NEIL3 NELFCD NFATC2 NINJ2 NSUN7 NUCB2 NUP214 OSBPL8 OTOGL P4HA1 P4HB PABPC1 PALLD PATL2 PBX1 PCYT1A PDGFRA PDP1 PGK1 PIEZO2 PIK3CA PITPNB PLEKHA7 PMAIP1 PMFBP1 POC1B POLI POLL POLM POMT2 PPARG PPP3CA PRDM1 PRKCH PRPF18 PSMD4 PTPN11 PYCR3 RAPGEF1 RBM17 RCC1 REM2 REX1BD RFFL RFX8 RGS6 RHEB RHOU RPA3 RSPH6A RSPO2 SH3RF2 SLA SLC11A2 SLC12A8 SLC16A3 SLC16A7 SLC18B1 SLC22A23 SLC25A46 SLC38A2 SLC41A2 SLC43A3 SLC9A9 SLCO2B1 SLX4IP SMARCA2 SMG6 SNRPB SNX11 SNX9 SORBS1 SORCS1 SOS2 SOX5 SPACA3 SPATA4 SPG11 SPOCK3 SPTLC2 SQOR SRGN ST8SIA4 STK3 STON2 STPG1 STX1A SUSD4 SYCE2 SYNE2 SZRD1 TACC3 TBC1D1 TBC1D25 TBCD TCF4 TCP11 TECR TG THADA THOC1 TMEM229B TMEM243 TMEM63B TMEM63C TNFRSF8 TNFSF14 TNIP2 TOPBP1 TPM4 TRAF3 TRPV2 TTC7B TUBA1C UBAC2 UBALD2 UBE2I UBE2V1 UBE4B UQCC1 USP34 VIM WBP2NL WDR70 WFDC11 WWTR1 XPO1 XYLT1 YIPF3 YPEL1 ZBP1 ZEB2 ZFP69B ZNF410

Column: mmc9.xlsx-EBNA1_direct_targets-Unnamed_4
Genes (447): ABTB2 ACSL1 ACSL4 ACTL10 ACTR8 ADAM19 ADD2 ADPGK AFF3 AFF4 AIM2 AK9 ALDH3A2 ALG8 AMD1 ANKIB1 ANXA2 AP4B1 APBB1 APIP APPL2 ARF6 ARHGAP18 ARHGAP24 ARHGAP31 ARHGEF18 ARHGEF39 ARID3A ARID4B ARID5B ARK2N ARL1 ARL4A ARRDC2 ATF5 ATF7IP2 ATG14 ATG16L2 ATG4C ATP2C1 ATPAF1 ATXN7L1 ATXN7L2 B9D1 BAG2 BANK1 BBS10 BBX BCL6 BIK BIN2 BIRC5 BLVRB BSDC1 BST2 CALHM2 CAPRIN2 CASP3 CASP8 CBFA2T2 CCT7 CD226 CD55 CD83 CDC27 CDCA7 CDCA7L CDK1 CDK2 CDK2AP1 CDK5RAP1 CDKN2A CDT1 CHAC1 CHAF1A CHPF CIB1 CISD2 CLCN6 CLCN7 CLTA CLUH CMPK2 CNOT6L CNOT8 COA7 COMT COPZ2 CORO1C COX4I1 CPED1 CPSF2 CREB3 CRY2 CSNK1G3 CTNNA1 CUX1 CXCR4 CYBRD1 CYSTM1 DAD1 DCAF12 DCAKD DCLRE1A DDX41 DEDD2 DENND4C DENND6A DENND6B DESI1 DGKH DHCR24 DIAPH3 DNAJB2 DNAJC27 DOCK4 DONSON DTX4 DYNLL2 DYRK3 EGLN3 EHD3 EIF1 EMC2 ENTPD1 ENTPD4 EPB41 EPC1 EPC2 ETNK1 EXO1 EXOC6 FAIM FAM117B FAM133B FAM193B FAM76B FASTKD1 FASTKD3 FBXO3 FBXO30 FBXW4 FCGRT FERRY3 FKBP5 FKBP9 FOXM1 FOXO1 FOXO3 GALNT18 GFM1 GGA2 GJC1 GLRX2 GLT8D1 GM2A GMDS GNA12 GNB4 GNPDA1 GNPNAT1 GNS GOT1 GPSM2 GPT2 GRK5 GRPEL2 GTPBP10 GTSE1 HDLBP HERC5 HIBCH HNRNPF HNRNPH3 HS2ST1 HTT ICMT IDH2 IDS IDUA IFT81 IGF2R IKZF2 IL4I1 IL6R INPP4A INPP5F IQGAP2 IRF1 ISOC2 ITPKB ITPR2 ITSN2 JADE1 JOSD1 KBTBD2 KCNQ5 KDELR2 KDM2A KDM7A KDSR KIAA0513 KIAA0930 KIF18B KIF1B KIF24 KIF3A KIZ KLF12 KLHDC2 KLHL24 KLHL9 L3MBTL2 LAMTOR2 LAMTOR5 LARP4 LCK LEO1 LMAN1 LMBRD1 LRRC58 LSM6 LUC7L LYAR LYL1 LYN LYST MAP3K1 MAP7D3 MDM2 MED20 MFN1 MICU1 MINPP1 MOB3B MOSPD2 MPP7 MRPL17 MRPL18 MRPL19 MRPL54 MSL2 MTG2 MTHFR MTMR3 MTX2 MTX3 MXD1 MXI1 MYB MYL6B MYO1E NAGPA NARS2 NCOA7 NEK6 NFE2L3 NHLRC3 NIM1K NLN NNT NOD1 NR2C1 NR3C2 NRARP NSUN7 NUDCD1 NUDT21 NUDT5 NUF2 NUP62 OGFOD1 OLA1 OPA3 OSBPL9 OSTC PALB2 PARPBP PCNA PCYOX1 PDCD5 PDE4B PDE6B PDHA1 PDP1 PELO PHF10 PHF19 PHTF1 PI4K2B PITPNB PKIA PLD1 PLEKHA1 PLK4 PLRG1 PMVK PNISR PNRC1 POLA1 POLQ POU2AF1 PPCDC PPP1R3E PRDM4 PRDM8 PREPL PRPF39 PSMA5 PSMG1 PSTK PTGER4 PTPN9 QRICH1 R3HDM1 RAB10 RAB11FIP2 RAB27A RAB33A RACGAP1 RAD51AP1 RAD54B RASSF4 RBM34 RCBTB2 RCC1 REEP3 RGS3 RILPL2 RIPK2 RIT1 RMI1 RNASEH1 RNF145 RPA1 RPL13A RPL21 RSAD2 RSPH3 RSPRY1 RSRP1 RTN3 SACK1D SAMD9 SAV1 SCAND1 SEC23B SEC23IP SEC24D SEC61A1 SEMA4B SEMA4D SFSWAP SH2D2A SH2D3A SH3RF1 SHCBP1 SHROOM1 SIRT1 SLC23A2 SLC25A40 SLC25A42 SLC25A44 SLC43A1 SLC43A2 SMAD3 SMARCE1 SMC4 SMCHD1 SNRPA1 SPATS2 SPCS1 SPCS2 SPRY1 SPRYD3 SRSF10 SSR3 STARD13 STAU2 STIL SUCLG1 SUCO SUOX SVIP TANC1 TCEANC2 TESPA1 TGFBR2 THAP8 THUMPD1 TIAM1 TLE6 TLR1 TM2D2 TM9SF3 TMEM175 TMEM198 TMEM238 TMEM65 TNFRSF10A TOPORS TOX TP53I13 TPST1 TRA2A TRA2B TRAK1 TRNT1 TRUB2 TSC22D2 TTI2 TUBG1 TXN UBL4A UBTD2 UFSP2 UGDH UTP15 VEZT VPS72 WARS2 WBP11 WDFY2 WDR41 WDR76 XRCC4 YIPF5 ZBTB10 ZCCHC18 ZDHHC2 ZFAND5 ZFP36L2 ZNF121 ZNF146 ZNF331 ZNF333 ZNF34 ZNF394 ZNF431 ZNF432 ZNF526 ZNF570 ZNF594 ZNF696 ZNF736 ZNRF1 ZW10

Column: mmc9.xlsx-EBNA2_direct_targets-Unnamed_4
Genes (1222): AAK1 ABCB4 ABCC4 ABI3 ACADM ACLY ACOT7 ACP2 ACTB ACYP2 ADA ADAM19 ADAR ADARB1 ADPGK ADPRH AFF3 AFF4 AFMID AHCY AHSA1 AICDA AIM2 AIRIM AK2 AK3 AK4 AKAP8 ALDH16A1 ALDH18A1 ALDH3A2 ALDH5A1 ALG3 AMD1 ANKIB1 ANKMY2 ANKRD13A ANKRD13D ANKRD44 ANXA2R AP4B1 APOL6 APOO APPL2 ARB2A ARF6 ARFRP1 ARHGAP18 ARHGAP22 ARHGAP24 ARHGAP25 ARHGAP26 ARHGAP4 ARHGAP9 ARHGEF3 ARID1B ARID3A ARID4A ARID4B ARK2N ARL1 ARL3 ARL6IP5 ARMC6 ARRDC2 ARV1 ASCC1 ASXL1 ATAD1 ATF5 ATF7IP ATG4C ATP1B3 ATP2C1 ATP6V1A ATP6V1D ATXN1L ATXN7L2 AUP1 AURKA B4GALT5 B9D1 BACH2 BANK1 BATF BBS10 BCAT1 BCL10 BCL2L1 BCL3 BCL6 BCR BET1 BID BIN2 BLCAP BLK BLVRB BLZF1 BOP1 BRCA2 BRD8 BSDC1 BST2 BUB1 BUB1B C21orf58 C21orf91 C2CD2 C9orf72 C9orf85 CAB39L CABLES1 CAD CALM2 CAMK1D CAMKK2 CAP1 CAPRIN2 CASP1 CASP8 CBFA2T2 CCDC141 CCDC15 CCDC47 CCDC59 CCDC88A CCNA2 CCNB2 CCNC CCND2 CCNDBP1 CCNE1 CCNI CCNL1 CCNT2 CCT6A CCT7 CD226 CD28 CD320 CD37 CD38 CD47 CD55 CD58 CD69 CD70 CD74 CD79A CD79B CD83 CD99L2 CDC25A CDC25B CDC25C CDC27 CDC45 CDCA2 CDCA3 CDCA4 CDCA5 CDCA7 CDCA7L CDK13 CDK2 CDK5 CDK5RAP1 CDK6 CDKN1B CDKN2A CDKN2AIP CDKN2C CDKN2D CDKN3 CENPA CENPH CENPM CENPU CEP120 CEP55 CEP68 CEP85L CFAP57 CFL2 CGN CGRRF1 CHAC2 CHCHD3 CHD2 CHD7 CHI3L2 CHMP1B CHMP5 CHMP7 CHPT1 CHRNA5 CHRNA6 CHST7 CHSY1 CIB1 CIITA CINP CIT CKS2 CLASRP CLCN4 CLDN12 CLMN CLSPN CLTC CMPK2 CMTM3 CNOT8 CNPPD1 CNR2 COA6 COG4 COL19A1 COMMD8 COPA COPS7A COQ10A CORO1C CPAP CPED1 CPM CPOX CPSF2 CPSF3 CREB3 CREB3L2 CREBL2 CREBRF CREM CRY2 CRYZ CSAD CSNK1G2 CSRNP1 CSTF1 CTH CTNNB1 CTSC CUX1 CXCR4 CXXC5 CYB561D1 CYSTM1 CYTH1 CYTH4 DBNL DCAF6 DCAF7 DCAKD DCK DCLRE1A DCP1A DDIAS DDIT3 DDX21 DDX41 DDX6 DDX60 DEF8 DENND3 DENND4C DENND6A DFFA DGKA DGKD DGKH DHX33 DIABLO DIS3L2 DISP1 DLAT DMXL2 DNAJB2 DNAJC1 DNAJC10 DNAJC2 DNAJC27 DNASE2 DNMT1 DOCK11 DOCK7 DOK7 DPM2 DSCC1 DTL DTX1 DTX3L DTX4 DUS3L DUSP1 DUSP28 DUSP7 DYNC2LI1 DYRK3 E2F1 E2F3 EARS2 EBF1 EBI3 EBNA1BP2 ECT2 EDEM3 EEA1 EFR3A EGR1 EGR2 EIF1AD EIF2AK3 EIF2S1 EIF4A1 EIF4A2 EIF4G1 EIF5B ELF2 ELOVL5 ELOVL6 ELP3 EMC2 EML2 ENO1 ENOSF1 ENTPD1 EPC1 EPC2 EPSTI1 ERC1 ERI2 ERLEC1 ERLIN1 ERMP1 ERN1 ESCO2 ETFA EXO1 EXOC4 EXOC5 EXOC8 EXOSC3 EXTL2 EZR FADS1 FADS2 FADS3 FAM114A2 FAM133B FAM76A FAM76B FANCI FARSA FAS FASTKD1 FASTKD5 FBXO22 FBXO5 FBXW4 FCRL2 FCRL3 FEN1 FERMT3 FERRY3 FGR FH FHL3 FKBP5 FNDC3B FOCAD FOXM1 FOXO4 FOXP1 FRAT2 FRS2 FSBP FURIN FXYD5 FYRD1 G3BP1 GALK2 GALNT18 GALNT2 GAPT GATB GATM GBE1 GCDH GFPT1 GGA2 GIMAP2 GIMAP8 GIPR GLCCI1 GLIPR1 GLRX GLT8D1 GM2A GMEB2 GMNN GNB5 GNGT2 GNL2 GNPNAT1 GOLIM4 GPATCH11 GPD2 GPN3 GPR18 GPR180 GPR183 GPR55 GPT2 GRAMD1C GRHPR GRN GRPEL2 GSAP GSR GSTO1 GTF2A1 GTF2H3 GTF3A GTPBP10 GUCD1 GYS1 HCK HDAC9 HDLBP HEMK2 HERPUD2 HEXIM1 HEY1 HIBCH HILPDA HLTF HMBOX1 HMBS HMGA1 HMGB1 HMGCR HMGN5 HMMR HNRNPA0 HNRNPF HNRNPH3 HOMEZ HOXB4 HPRT1 HPSE HSD17B12 HSP90B1 HSPD1 HSPH1 HUS1 HUWE1 ICAM1 ID2 IDH2 IER5 IFI16 IFIH1 IFIT1 IFIT3 IFITM1 IFRD1 IFT57 IKBIP IKZF1 IKZF2 IKZF5 IL10 IL10RA IL15RA IL19 IL21R IL2RB IL4I1 IL4R IL6 IMMT INCENP ING2 ING3 INO80B INPP5K INSR INTS10 INTS7 IQGAP2 IQSEC1 IRF1 IRF2 IRF2BPL IRF8 ISCA1 ISCU ISG15 IST1 ITFG2 ITGB3BP ITPKB ITPR1 ITPR2 ITSN2 JADE1 JAG1 JAZF1 JMJD1C JMJD6 JRK JRKL JUN JUNB KAT7 KATNB1 KBTBD2 KBTBD6 KCNN3 KCNN4 KCNQ5 KCTD5 KDM4B KEAP1 KIAA0930 KIF18B KIF1B KIF20A KIF2C KIF4A KIFAP3 KLF12 KLF6 KLHDC2 KLHL14 KLHL24 KLHL5 KMO KMT2E KNSTRN KRR1 L2HGDH LAMA5 LAMP3 LAMTOR2 LAP3 LARP4B LAX1 LCK LCP1 LCP2 LDLR LEMD2 LFNG LGALS1 LGMN LIMD2 LIMS1 LIN52 LIN54 LLGL2 LMBRD1 LMNA LMNB1 LMO2 LMO4 LPP LPXN LRPPRC LRR1 LRRC20 LRRC42 LRRC57 LRRC61 LSM7 LTA4H LY9 LYL1 LYN LYPLA1 LYSMD1 LYST MACC1 MAD2L1 MAF1 MAP2K6 MAP3K1 MAP3K3 MAP3K8 MAPK12 MAPK13 MAPK8IP3 MARCKSL1 MBTPS2 MCM10 MCM3 MCM4 MCM9 MCOLN2 MCTS1 MCU MDFIC MDH1 MDH2 MDM2 MDM4 ME2 MED20 MED30 MED8 MELK METTL5 MEX3C MFAP1 MFN1 MFSD2A MGAT1 MGAT5 MIMS1 MIPEP MKI67 MKKS MKS1 MLEC MLLT3 MMACHC MNT MORC3 MPZL1 MR1 MRPL15 MRPL16 MRPL17 MRPL18 MRPL19 MRPL3 MRPL34 MRPL36 MRPL50 MRPL54 MRPS11 MRPS23 MRPS31 MS4A1 MSANTD4 MSH2 MSL2 MSMO1 MSX1 MTG2 MTHFD1 MTHFD2 MTMR14 MTMR6 MTX3 MX1 MX2 MXD1 MXI1 MYBL2 MYCBP MZB1 NABP1 NAF1 NAGPA NAPSA NAT1 NAT10 NBN NBR1 NCAPD2 NCAPG NCAPH NCK2 NCOA7 NDC1 NDC80 NDUFAF1 NEIL1 NEK2 NEK6 NFE2L1 NFKBIA NFKBID NFKBIZ NGDN NIPSNAP1 NKTR NME1 NME6 NMI NMNAT1 NNT NOD1 NOL12 NOL3 NOL4L NR1H2 NR2C1 NRARP NRDE2 NT5DC1 NT5DC2 NT5E NUCB2 NUDCD1 NUDT21 NUDT5 NUDT9 NUF2 NUP62 OAS1 OAS2 OFD1 OGFOD1 OLA1 OPA3 ORAI2 ORC2 OSBPL9 P4HA1 PA2G4 PAAF1 PALB2 PAN3 PANK1 PAQR8 PARG PARP1 PARP12 PARP15 PARP9 PARPBP PAX5 PBXIP1 PCF11 PCNA PDCD11 PDCD1LG2 PDCD5 PDCD7 PDE4A PDE4B PDIA6 PDZD11 PEX11A PFKFB2 PFKM PGAP3 PGD PGGT1B PHF6 PI4K2A PIF1 PIGL PIGV PIK3CA PIK3IP1 PIK3R3 PIK3R5 PITPNB PKM PLCB3 PLEKHA1 PLEKHA2 PLEKHF1 PLEKHN1 PLEKHO1 PLK1 PLSCR1 PMVK PNISR PNKP PNRC1 POC1A POLA1 POLE3 POLQ POLR1B POLR2D POU2AF1 PPCDC PPIL1 PPM1G PPME1 PPP1R15A PPP1R3D PPP2CA PPP3CA PRDM1 PRDM2 PRDM4 PRDX1 PREB PREPL PRKCB PRKCE PRKDC PRPF19 PRPF38B PRPF39 PRPSAP2 PRR7 PRRT3 PSMA3 PSMD10 PSPH PSTK PTGER4 PTMS PTPN9 PTPRC PTRH2 PUS3 PWWP2B PXK PXMP2 PYCR1 QPRT QRICH1 QSER1 R3HDM1 RAB10 RAB11FIP4 RAB18 RAB30 RAB35 RAB37 RAD50 RAD51 RAD51AP1 RAD54B RALGAPA1 RAP1GAP2 RAP2A RAPGEF2 RASA2 RASGEF1B RASGRP2 RASSF1 RBBP8 RBKS RBL1 RBM12B RBM15 RBM3 RBM33 RBM34 RBM38 RBM39 RBM4 RBM47 RBM48 RBM7 RBSN RC3H2 RCBTB2 RCC1 RCOR3 RCSD1 REL RFC3 RFC4 RGS3 RHOBTB3 RHOC RHOH RHOV RILPL2 RIPK2 RIT1 RMDN2 RMI1 RNASEH1 RNASEH2B RNASEK RNASET2 RND1 RNF125 RNF14 RNF141 RNF144B RNF34 RNF44 RNPEPL1 ROM1 RPA1 RPE RPF2 RPL13A RPL30 RPL39L RPL7L1 RPL8 RPS11 RPS23 RRAGC RRAGD RRM1 RRM2 RRP36 RSPRY1 RSRC2 RTKN RTN3 RUNX1 RUVBL2 RXRA S1PR1 S1PR2 SAMD9 SAMD9L SAMHD1 SAMSN1 SAT1 SATB1 SCAND1 SCD SCLT1 SCML4 SDF2L1 SEC11C SEC22B SEC23B SEC23IP SEC24A SEC24D SECISBP2 SECISBP2L SEH1L SEL1L SEMA4A SEMA4B SENP7 SERBP1 SERTAD2 SESN1 SESN3 SETBP1 SETD3 SF1 SFMBT2 SFSWAP SFT2D1 SGPP2 SGSM2 SH2B1 SH2D3A SH3BP2 SH3KBP1 SH3RF1 SHQ1 SIDT2 SIGLEC10 SIK3 SIL1 SIRT1 SKA3 SKP1 SLA SLAMF1 SLAMF7 SLC12A8 SLC16A6 SLC1A4 SLC25A17 SLC25A19 SLC25A23 SLC25A28 SLC25A44 SLC25A46 SLC26A6 SLC29A1 SLC2A1 SLC30A6 SLC31A1 SLC35A5 SLC35E1 SLC37A2 SLC38A12 SLC39A10 SLC39A13 SLC39A8 SLC39A9 SLC43A2 SLC45A3 SLC5A3 SLC7A11 SLX4IP SMAD1 SMAD3 SMAP2 SMARCAD1 SMC4 SMIM15 SND1 SNIP1 SNRNP70 SNRPA1 SNX2 SNX24 SNX4 SOCS5 SP140L SP2 SPATS2L SPCS1 SPCS2 SPDL1 SPN SPOPL SPPL2B SPRED1 SPRED2 SPTBN4 SRBD1 SRD5A1 SRGN SRM SRP54 SRRM1 SRSF10 SRSF6 SRSF7 SS18 SSH2 SSR1 SSR3 SSU72 ST14 ST3GAL4 ST3GAL5 ST7 STAT1 STAU2 STC2 STIL STK17A STK17B STK38L STRADB STRIP1 STT3A STX11 STX6 STYXL1 SUCLG1 SUCO SUSD6 SUV39H2 SYPL1 SYTL3 TACC3 TAF3 TAF7 TAGAP TAGLN2 TBC1D10C TBC1D9 TCEA1 TCEA2 TCEANC2 TCF7 TCP11L2 TCTN1 TCTN3 TECPR2 TESPA1 TFB1M TGIF1 THAP8 TIAM1 TIGD1 TIMM23B TIPARP TK1 TLE6 TLK2 TLR1 TLR7 TM2D2 TM9SF3 TMCO1 TMEM126B TMEM138 TMEM156 TMEM184C TMEM238 TMEM60 TMEM65 TMEM69 TMEM71 TMT1A TMUB2 TNFRSF10A TNFRSF13B TNFRSF13C TNFRSF17 TNIP1 TNPO3 TOE1 TOM1L2 TOPORS TOR4A TP53INP2 TPX2 TRA2B TRABD2A TRAF5 TRAF6 TRAK2 TRIB1 TRIB3 TRIM14 TRIM21 TRIM25 TRIM38 TRIM5 TRIP10 TRIP13 TRMT10A TRNT1 TRPV2 TSC22D3 TTC1 TTC21A TTC9C TTI2 TUBA1A TUBG1 TXNDC9 TXNRD1 TYMS TYW5 U2AF1L4 UBA5 UBAC2 UBALD1 UBAP2 UBE2C UBFD1 UBL3 UBTD2 UBXN1 UCHL5 UGDH UGP2 UHRF1 UHRF2 ULK1 UPP1 UQCC1 UVRAG VCPKMT VDAC1 VDAC3 VEZT VIM VIPAS39 VMP1 VPREB3 VPS13D WARS2 WDFY4 WDR19 WDR41 WDR62 WNT10A WTAP XRCC2 XRCC4 XRCC5 YEATS2 YOD1 YPEL3 YWHAG YWHAZ ZBED3 ZBED5 ZBTB14 ZBTB18 ZBTB24 ZBTB37 ZCCHC9 ZCWPW1 ZFAND5 ZFAT ZFP36 ZFP91 ZFPL1 ZMAT3 ZMYM6 ZNF101 ZNF121 ZNF146 ZNF165 ZNF189 ZNF200 ZNF211 ZNF215 ZNF248 ZNF263 ZNF335 ZNF34 ZNF394 ZNF432 ZNF461 ZNF487 ZNF551 ZNF570 ZNF571 ZNF594 ZNF639 ZNF721 ZNF791 ZNF800 ZNF805 ZNF821 ZSWIM3 ZW10
